Paper: PMC4343068
Gene lists read by software from the paper's tables and supplementary files (Rummagene). Names were converted to human gene symbols, whatever the organism studied; row order is not kept.

Column: 12931_2014_160_MOESM6_ESM.xls-Sheet1-Unnamed_0
Genes (82): SDC1, MCAM, LAMP1, CR2, NT5E, CD44, THBD, TNFRSF1B, CXCR4, CD46, PTPRJ, CD164, CXCR1, PDPN, LAG3, CD2, CCR5, ANPEP, TNFRSF13C, IGF1R, CSF2RA, ICAM1, TNFRSF10D, CD63, NGFR, CD24, CCR3, EGFR, ITGA6, SCARB1, CD59, CD55, ALCAM, CD7, CD86, MME, CD47, SEMA7A, ITGAV, THY1, NCAM1, ITGB4, MUC1, NCR3, IL6R, ITGA1, SELL, TNFRSF13B, KIT, F11R, CD58, IL2RG, IL6ST, TFRC, CD226, CD99, ICOSLG, CEACAM6, ICAM2, CD81, CD93, ERBB2, F3, GYPA, IL9R, CD9, ITGA5, IL2RB, TNFRSF12A, BST1, ITGB1, CD276, FUT4, CD33, CD151, CD6, LRP1, KLRK1, IFNGR1, CD22, LTBR, BSG

Column: 12931_2014_160_MOESM6_ESM.xls-Sheet1-Unnamed_1
Genes (98): SIRPA, TNFRSF1B, PROCR, TNFRSF12A, CD24, NCR3, ITGA6, PDPN, IL6R, CD33, CD86, CD63, CXCR3, IGF1R, THY1, TNFSF12, CD151, CD22, FCGR2A, THBD, F3, ITGA3, ICOSLG, LY75, SEMA7A, NCAM1, BST1, LRP1, SLC3A2, F11R, CD58, ITGB1, PTPRJ, CD44, CD276, SELL, MUC1, EGFR, CEACAM1, ITGB4, CXCR1, CD2, ITGA2, IL2RB, CD9, CCR3, CD99, SDC1, ICAM2, ERBB2, B2M, IFNGR1, NT5E, CD6, MME, ANPEP, IL9R, MCAM, CD81, ITGAV, ITGA1, TFRC, ITGA4, TNFRSF13B, CCR5, LTBR, IL13RA2, BSG, CSF2RA, ADCYAP1R1, FUT4, CD226, CEACAM6, ALCAM, ABCA1, CR2, EPCAM, LAMP1, NGFR, CD59, ICAM1, CXCR4, IL6ST, TRB, IL2RG, CD47, CD46, KIR3DS1, TNFRSF13C, CD7, KIT, GYPA, TNFRSF10D, LAG3, SCARB1, ITGA5, KLRK1, CD55

Column: 12931_2014_Article_160.pdf-2-Marker
Genes (29): ERBB2, IFNGR1, EGFR, TNFRSF1A, KIT, FAS, NRP1, TNFRSF1B, IL6ST, IL18RAP, CCR3, IL9R, TNFRSF10A, LIFR, KDR, MST1R, IL17RA, IL2RG, NGFR, CXCR1, IL6R, CXCR4, IGF1R, TNFRSF10D, TNFRSF10B, CCR5, TNFRSF12A, LEPR, IGF2R

Column: 12931_2014_Article_160.pdf-2-Receptor
Genes (28): NGFR, CXCR1, CCR3, CCR5, LEPR, TNFRSF1B, CCR8, TNFRSF10B, IL17RA, FAS, EGFR, IL9R, NRP1, TNFRSF10D, IGF2R, IL18RAP, CXCR4, IFNGR1, IL18R1, TNFRSF12A, CXCR2, ADCYAP1R1, TNFRSF1A, TNFRSF10A, ERBB2, LIFR, IL6R, IGF1R

Column: 12931_2014_Article_160.pdf-7-CD63
Genes (12): ICAM1, CD226, FUT4, CD7, KLRK1, ICAM2, NCAM1, CEACAM6, ANPEP, ITGA1, MME, LRP1

Column: 12931_2014_Article_160.pdf-8-Unnamed_0
Genes (17): ITGA6, IGF2R, TNFRSF10A, NT5E, SDC1, ITGA5, TNFRSF10D, ITGB1, EGFR, TNFRSF12A, NRP1, LEPR, THBD, SCARB1, MCAM, ITGB4, CD44

Column: 12931_2014_Article_160.pdf-8-Unnamed_1
Genes (21): THBD, NT5E, ITGB1, ITGA3, IL13RA2, NRP1, TNFRSF10D, ITGA6, LEPR, SCARB1, MCAM, TNFRSF10B, TNFRSF12A, TNFRSF10A, PROCR, IGF2R, ITGA5, CD44, ITGB4, SDC1, EGFR

Column: 12931_2014_160_MOESM2_ESM.xls-Sheet1-Unnamed_0
Genes (255): TLR8, FOXP3, CD63, PVR, CD164, PROM1, IL18RAP, FASLG, TLR9, CXCR5, ERBB2, CD33, CD247, IL5RA, SIRPG, CD101, MCAM, LTBR, NCR3, CCR2, CCR6, MUC1, ICAM3, ACE, IL7R, ENTPD1, BMPR1A, TLR10, TNFRSF12A, CD52, PDPN, SELPLG, CD48, LRP1, TLR1, MPL, IL6ST, SIGLEC7, CXCR6, IL21R, CCR1, CXCR3, CD93, SELL, PDCD1, ITGB1, MST1R, CDH2, CCR3, IL2RB, NECTIN1, CSF1R, CD81, EGFR, CCR4, NGFR, CD83, CEACAM8, MS4A1, PTPRJ, ICAM2, SIGLEC5, LIFR, KIR2DS1, CD59, CCR5, ATP1B3, CD46, CD69, ITGA1, NCR1, CCR7, CD58, IL18R1, CLEC4A, CLEC4C, TNFRSF13B, KDR, CD72, THBD, CD36, CD70, ITGAE, TNFSF14, CDCP1, ITGB3, TNFSF10, CLEC4M, CD38, FZD4, CD53, PECAM1, BST2, CD82, LAG3, CD177, TLR4, KLRB1, FCRL5, FCGR3B, CD163, FGFR2, JAG1, CXCR4, TLR6, IL6R, FUT4, FCER2, CD80, IFNGR1, ITGB7, FAS, SIGLEC1, TNFRSF4, TNFRSF9, CD274, BTLA, GYPA, CD27, CD40LG, CD99, TNFRSF10D, CD8A, ITGA6, ABCG2, CD4, KLRC2, LY9, ICOSLG, ICAM1, CD209, CDH5, IL4R, SEMA7A, PTGDR2, ALCAM, TNFRSF1A, CD86, TPBG, CCR9, DDR1, THY1, ADGRE2, NECTIN2, CD28, SEMA4D, CD14, KLRK1, C5AR1, CD34, IL12RB1, IGF2R, TNFRSF10A, CD276, LEPR, CD19, FGFR4, TLR3, CD151, BSG, CSF2RA, CDH3, NT5E, CA9, CTLA4, CD47, INSR, ENPP3, CD9, CD200, IL2RG, ICOS, CXCR1, CR2, B3GAT1, KLRD1, GP9, FZD9, KIT, TNFSF11, CD24, TNFRSF17, CD226, CSF2RB, TNFSF13B, CD244, TNFRSF10C, SLAMF1, SPN, CD40, SIRPB1, JAM2, CD7, PRNP, FCAR, ITGA5, TLR2, FCGR1A, PLAUR, SDC1, IGF1R, SELP, ITGAV, F3, SLAMF7, LAMP1, CD84, CD180, CD109, TNFRSF1B, CR1, MRC1, CD44, CD5, SLC44A1, CD37, CCR8, IL3RA, CD68, NCAM1, MME, CD55, FLT3, CD6, CDH1, BST1, LAIR1, CD74, LAMP2, DPP4, ABCB1, TNFRSF8, CD2, TNFRSF10B, ITGB4, VCAM1, LILRA4, CD22, TFRC, CD96, TNFSF13, LAMP3, L1CAM, SCARB1, TNFRSF13C, NCR2, ITGB2, CSF3R, CLEC10A, CEACAM6, ANPEP, IL9R, F11R, IL17RA, NRP1

Column: 12931_2014_160_MOESM2_ESM.xls-Sheet1-Unnamed_1
Genes (312): CD19, LTB4R, SELP, BMPR1A, SIRPA, PRNP, PDGFRB, CD40, PDGFRA, CD6, CD274, IL21R, CR2, ITGB2, KIR2DL5A, TRB, CD8B, CCR6, KIR3DS1, ERBB2, CD80, NCR2, A4GALT, FUT4, KLRB1, FLT3, SIGLEC5, ABCA1, LRP1, ITGA3, CD24, LY9, IL12RB1, ITGAL, CD96, CD276, CR1, CD200, CD1A, CD58, CD69, CD226, LGALS3, CLEC4A, CD79B, CCR4, NCR1, MRC1, LILRB2, NCAM1, ITGB1, VCAM1, KLRD1, CD52, TNFRSF4, CD63, LAMP1, CSF3R, ITGB3, IL2RB, IL2RA, JAM2, CD53, IL10RA, MST1R, MPL, CDH5, ICAM1, LEPR, TLR10, CXCR2, CD33, SPN, CD44, CD84, CD5, KIT, CD36, CSF2RA, CLEC4C, L1CAM, CD2, SLC44A1, CD70, IFNGR1, KIR2DL4, TNFSF12, C5AR1, IL17RA, CD163, CD99, F11R, LAIR1, KIR2DL1, TNFRSF9, THY1, CD55, TNFRSF17, TNFSF13, KIR2DS4, CD22, FGFR4, CCR7, TNFSF11, KIR2DL3, FCER2, NCR3, IL18RAP, HLA-A, CXCR4, ABCG2, FCGR3B, LILRA2, PTPRJ, TLR3, ST6GAL1, B3GAT1, ITGA1, CD47, SELPLG, TLR8, SIGLEC1, FZD9, SCARB1, TNFRSF8, FCGR2A, CDH3, TPBG, B2M, IL3RA, IGF2R, IL4R, IL18R1, SDC1, CSF2RB, ITGAM, LY75, ICOSLG, TLR6, SEMA7A, TNFRSF1A, BST2, ICAM2, BTN3A1, CD86, CD83, SIGLEC7, FOXP3, CD9, ICAM3, ABCB1, LILRB1, CD14, NPAT, CCR1, EGFR, CD34, CD46, LAMP3, ACE, CEACAM8, FAS, CSF1R, TNFSF13B, CXCR1, GP1BA, CDH2, CD177, CLEC10A, CD79A, CD300C, ITGAX, CD3D, TNFRSF13B, CD8A, SIRPG, CCR2, CEACAM6, GYPA, F3, ADCYAP1R1, CCR9, CD27, ADGRE2, SLAMF1, THBD, CCR8, CD68, TLR4, ITGA4, SELE, IL7R, ENG, ITGAE, ITGA2B, DPP4, ICOS, MME, TNFRSF10D, CCR3, PECAM1, TNFRSF10B, IL2RG, SEMA4D, BTLA, TNFRSF13C, HFE, KIR2DL2, NT5E, CD109, PDPN, CEACAM1, IL5RA, TNFRSF1B, CDH1, FPR1, PVR, FCRL5, NECTIN1, CXCR3, CD247, FCGR1A, SELL, KDR, LIFR, JAG1, TLR2, ITGA6, NRP1, FASLG, ANPEP, CXCR5, CD72, BST1, CD48, FZD4, MUC1, MS4A1, TNFSF14, CD37, CTLA4, CD244, CCR5, IL13RA2, CD4, NECTIN2, ITGA5, GP9, CD59, CD81, ITGB7, ATP1B3, ITGAV, CD82, ITGB4, PTPRC, FCAR, IL9R, FGFR2, TNFRSF10A, TLR9, INSR, PLAUR, SIRPB1, CXCR6, ITGA2, CD74, PROM1, CD151, ACVRL1, TNFSF10, PTGDR2, IL6ST, LAMP2, KLRC2, LTBR, BSG, CLEC4M, TNFRSF10C, CD28, SLC3A2, IL6R, TFRC, NGFR, ENTPD1, PDCD1, CDCP1, LAG3, EPCAM, CD7, CD1B, KLRK1, CD40LG, CD38, LILRA4, MCAM, ALCAM, CA9, ENPP3, KLRC1, TNFRSF12A, IGF1R, DDR1, SLAMF7, PROCR, TLR1, CD180, CD300A, CD300E, CD209, LILRB3, CD101

Column: 12931_2014_160_MOESM4_ESM.xls-Sheet1-Marker
Genes (94): NRP1, ITGA2, CD1B, SDC1, TFRC, FAS, B2M, CXCR1, TNFRSF1A, CD47, ICOSLG, NT5E, ANPEP, CD63, NCAM1, SELL, CD164, LRP1, TNFRSF10B, CD99, ALCAM, IGF1R, IL18RAP, EGFR, IGF2R, MME, IL6ST, MCAM, CD59, LAG3, TNFRSF13C, CD22, IL6R, IL2RB, TNFRSF10D, CD226, ITGAV, GYPA, ICAM2, ITGB1, CD46, CD9, CD55, CD58, SEMA7A, IL17RA, IL2RG, F3, CD6, CD86, BST1, MUC1, PTPRJ, CSF2RA, CD2, SCARB1, ITGA6, CD24, F11R, IFNGR1, CD276, LEPR, PDPN, CCR5, TNFRSF1B, ERBB2, THBD, CD151, MST1R, CD81, CCR3, LTBR, ITGA4, TNFRSF10A, TNFRSF12A, CXCR4, IL9R, CR2, NGFR, ITGA3, LAMP1, ITGB4, CD7, THY1, KLRK1, CD33, FUT4, NCR3, KDR, TNFRSF13B, BSG, ICAM1, KIT, CD44

Column: 12931_2014_160_MOESM4_ESM.xls-Sheet1-Gene
Genes (109): CD1B, IFNGR1, CCR8, LY75, ITGB1, SELL, CD6, IGF1R, CXCR1, MUC1, NRP1, CD33, NT5E, IL2RG, ICOSLG, NCR3, SEMA7A, TNFRSF10A, ITGA6, F3, CD276, IL6ST, MME, ADCYAP1R1, ICAM2, CD24, CD58, LRP1, NGFR, F11R, IL2RB, CD22, CD9, IL18RAP, CSF2RA, CEACAM6, ICAM1, LAMP1, LTBR, TNFRSF1B, CD7, TNFRSF13B, ANPEP, MST1R, ITGA3, SLC3A2, CD55, IGF2R, CCR3, CD47, FAS, TNFRSF10D, KIT, MCAM, CD81, IL13RA2, EPCAM, PTPRJ, THY1, CCR5, IL17RA, ITGAV, CD63, SIRPA, IL18R1, LEPR, CD44, NCAM1, CD99, CXCR4, CXCR3, ITGB4, BST1, FCGR2A, TFRC, SDC1, CD86, PDPN, TNFRSF12A, IL9R, CEACAM1, ITGA2, GYPA, KDR, IL6R, LAG3, FUT4, CD226, THBD, CD59, ITGA4, BSG, SCARB1, TNFRSF13C, EGFR, KLRK1, TNFSF12, ITGA5, CD2, ERBB2, CR2, ITGA1, CD151, CD46, B2M, TNFRSF10B, ALCAM, TNFRSF1A, PROCR

Column: 12931_2014_160_MOESM9_ESM.xls-Sheet1-Unnamed_0; 12931_2014_160_MOESM9_ESM.xls-Sheet1-Unnamed_1
Genes (7): ICAM1, SDC1, MUC1, TFRC, PDPN, CD9, CD99

Column: 12931_2014_160_MOESM1_ESM.xls-enz_digest_summary-Unnamed_0
Genes (53): ITGAV, SCARB1, ICAM1, CCR5, CR2, IL6R, IL2RB, TNFRSF10D, NCR3, MUC1, SELL, CD93, CD86, CD33, PECAM1, TNFRSF1B, NCAM1, CXCR4, SDC1, TNFRSF13B, LRP1, CD151, CD99, IL2RG, CD22, ICOSLG, IL6ST, ICAM2, CD44, CD24, SEMA7A, CD2, LAMP1, CSF2RA, ITGA1, CD226, KLRK1, CD63, THY1, LAG3, FUT4, BST1, PTPRJ, GYPA, IL9R, TNFRSF13C, MME, ANPEP, CCR3, CD164, NGFR, CXCR1, KIT

Column: 12931_2014_160_MOESM1_ESM.xls-enz_digest_summary-Unnamed_1
Genes (63): NCAM1, ITGAV, KLRK1, CCR5, SDC1, ICAM1, ANPEP, CD2, SEMA7A, PTPRC, CD86, PTPRJ, FCGR2A, CD33, NGFR, CEACAM6, CD226, CD151, TNFRSF13C, TNFRSF1B, ITGA1, ICOSLG, SELL, MUC1, NCR3, CD99, LAMP1, MME, SIRPA, CD63, IL6ST, TNFRSF13B, SCARB1, LAG3, IL2RB, CD44, CXCR1, IL13RA2, ICAM2, TNFRSF10D, PECAM1, LY75, IL9R, CD24, CR2, GYPA, BST1, CCR3, IL2RG, LRP1, CD22, CXCR3, KIT, TNFSF12, THY1, CXCR4, CSF2RA, PROCR, IL6R, ADCYAP1R1, ITGA4, TRB, FUT4

Column: 12931_2014_160_MOESM5_ESM.xls-Sheet1-Marker
Genes (83): SEMA4D, FCAR, LY9, CD36, GP1BA, FGFR2, CD74, SPN, ENTPD1, ITGAM, IL21R, INSR, FCGR1A, CD79A, ITGB2, CD96, NCR2, ABCB1, CR1, CD19, KLRD1, JAG1, CXCR6, ITGB7, MRC1, TNFSF14, PROM1, ITGA2B, CD52, C5AR1, ITGAL, CCR9, CSF1R, TNFRSF8, PECAM1, CDH2, CD83, CSF2RB, CD40, ENPP3, CD101, CD34, CD70, FCRL5, CD200, CDH1, TLR1, CD209, FZD9, CXCR3, MPL, VCAM1, CCR2, LAMP3, CD8A, CD53, CD48, CD28, KLRB1, FLT3, CCR7, CCR1, TLR2, CLEC4M, ICAM3, CD1D, CD5, CD244, CD69, CLEC4C, FCER2, SIGLEC1, CLEC4A, PDGFRA, CD4, CD1A, CD37, IL12RB1, SLAMF1, ITGAE, FGFR4, ICOS, BMPR1A

Column: 12931_2014_160_MOESM5_ESM.xls-Sheet1-Gene
Genes (101): CD3D, IL10RB, CCR1, PECAM1, IL12RB1, ICOS, BMPR1A, CD28, CD244, TLR1, FCER2, CD4, CCR7, ICAM3, ITGB7, NCR2, PROM1, CD79A, CD300C, MS4A1, TNFSF14, FZD9, SLAMF1, TLR2, MPL, CD96, FCGR1A, PTPRC, LILRB3, ITGAL, CLEC4C, MRC1, VCAM1, GP1BA, CD40, SPN, CD101, ABCB1, CD209, FGFR4, CLEC4M, CSF2RB, FGFR2, CD83, SEMA4D, GP9, CCR9, SIGLEC1, CD53, CD70, CDH1, LILRA2, CSF1R, SIGLEC9, CD36, CD300A, CD200, KLRB1, KLRD1, ITGAM, LILRB2, CDH2, KIR2DS4, LAMP3, CD48, CD19, CD34, KIR2DL4, PDGFRA, CEACAM8, CLEC4A, CXCR3, C5AR1, CD74, CR1, CD37, FPR2, ITGAE, INSR, TNFRSF8, CD1D, ITGB2, ITGA2B, FLT3, ENTPD1, CD8A, CD69, JAG1, CD1A, FCAR, CD52, FCRL5, CXCR6, LY9, IL21R, BTN3A1, CCR2, IL2RA, ENPP3, CD5, ST6GAL1
